Paper: PMC9558166
Gene lists read by software from the paper's tables and supplementary files (Rummagene). Names were converted to human gene symbols, whatever the organism studied; row order is not kept.

Column: fphys-13-969854.nxml--Gene_id
Caption: 19 DEMs involved in muscle system process and their corresponding pathways and related DEMIsADRA1BADRA2AADRA2CADRB2ATP2A2ATP2B1BDKRB2ROCK2CACNA1SCACNB4CAV1FLNBHDAC2GTF2IRD1GUCY1A1MAP2K3MYLK2RHOASLC8A3
Genes (17): MYPN, PDLIM5, CAV1, MYL4, CAVIN1, MYH15, CRAT, CAV3, BLM, TUBB2B, IFT122, APOA1, ATP5F1C, MDK, SF3B3, BASP1, TOP2A

Column: DataSheet2.xls-Table_S6-Unnamed_3
Caption: Click here for additional data file
Genes (100): TMEM140, DUSP8, ONECUT3, EGFL6, H2AJ, SLC25A30, IL15, ZNF366, ERCC6L, HIF3A, TFAP2A, COX5A, CLIC2, CDH23, EFTUD2, NEMF, CPEB3, TACR1, MYBPC1, ARF5, TTYH3, HADHB, MED24, LBR, KCND2, NUFIP1, CPAMD8, TEF, MICOS10, PPM1G, DPYSL5, ANP32B, MID2, AGO2, APOLD1, POLE2, PITX1, ARHGEF28, MPZ, ADAMTS2, ILF2, AIFM2, VASH1, IFT22, F2RL1, NEK3, SELENOW, TOB2, EHD2, GAREM1, CCNB3, EMX2, NCAPH2, PGF, LOXL3, HSPB1, LAMB3, MAP1B, MACROH2A2, GJD2, VANGL2, TUBAL3, HMGA2, SPARC, KCTD4, AQR, NCAPH, KLHDC2, EIF2B4, H3C10, NXT2, FAM110B, DNAJA4, GSDMA, INKA2, ECH1, FRMPD4, KIF23, SOX9, VPS13A, DDX20, TSPAN15, PPARA, TGFB1, MGP, CACNA1C, COL26A1, STRIP2, TMEM164, IDH3A, INSIG1, CADM3, ORAI1, DPYSL3, ITGBL1, SCN3A, JAKMIP2, PARP1, DNAAF2, B3GNT7
